Paper: PMC12819410
Gene lists read by software from the paper's tables and supplementary files (Rummagene). Names were converted to human gene symbols, whatever the organism studied; row order is not kept.

Column: 43856_2025_1288_MOESM12_ESM.xlsx-Sheet1-Gene_Annotation
Genes (22): ALK, AP2A2, ATP13A4, CACNA1A, CALD1, CELF4, CFAP74, DCBLD1, FHAD1, FLRT3, GCC1, ICAM5, KLHL35, NGEF, P2RY6, RBFOX1, SMPD3, SNX9, TNR, TRAF3, TRIP10, ZMIZ1
